Paper: PMC7961916
Source: Rummagene, which extracts columns of genes from supplementary tables. Genes are given as human symbols even where the study used another organism, and not in the table's order.

Column: polymers-13-00791.nxml--Formulae
Caption: The particle size of curcumin niosomes was estimated and results are listed in **Table 3**  Results of vesicle size, PDI and EE %F1F2F3F4F5F6F7F8F9F10F11F12F13
Genes (10): ATP5PF F10 F11 F12 F2 F3 F5 F7 F8 F9
